Source: Rummagene, which extracts columns of genes from supplementary tables. Genes are given as human symbols even where the study used another organism, and not in the table's order.

Genes (10): OCLN, CPN1, TJP1, CLDN1, IL6, IL10, HSPA1A, MUC2, GAPDH, IL2
Column: main.nxml--Target_gene
Caption: of broiler chickens upregulated (P < 0.05) the expression of ZO-1 and MUC2 genes (**Table 4**)  Changes in ZO-1, MUC2, CLDN1, and OCLN mRNA expression levels in ileal tissue of heat-stressed broiler chickens fed with different levels of postbiotic RI11NCZO-1MUC2CLDN1OCLN

Paper: PMC7936158
